Source: Rummagene, which extracts columns of genes from supplementary tables. Genes are given as human symbols even where the study used another organism, and not in the table's order.

Genes (7): PTEN, KRAS, AKT1, EGFR, PIK3CA, BRAF, TP53
Column: v1.xml-Table_1-Gene

Genes (8): PTEN, KRAS, NRAS, EGFR, PIK3CA, BRAF, AKT1, TP53
Column: v1.xml-Table_2-Gene

Paper: PMC5559326
